Paper: PMC5574560
Gene lists read by software from the paper's tables and supplementary files (Rummagene). Names were converted to human gene symbols, whatever the organism studied; row order is not kept.

Column: pone.0183949.s003.docx-0-ABL1
Caption: of blood collected for cfDNA extraction and sequencing on a 54-gene next-generation sequencing panel (**S1 Table**)  54-gene NGS panel.(DOCX)  Click here for additional data file
Genes (7): BRAF, FGFR3, HRAS, KIT, NOTCH1, PTEN, SMO

Column: pone.0183949.s003.docx-0-AKT1
Caption: of blood collected for cfDNA extraction and sequencing on a 54-gene next-generation sequencing panel (**S1 Table**)  54-gene NGS panel.(DOCX)  Click here for additional data file
Genes (8): CDH1, ERBB4, FLT3, IDH1, KRAS, NPM1, PROC, SRC

Column: pone.0183949.s003.docx-0-ALK
Caption: of blood collected for cfDNA extraction and sequencing on a 54-gene next-generation sequencing panel (**S1 Table**)  54-gene NGS panel.(DOCX)  Click here for additional data file
Genes (7): CDKN2A, EZH2, GNA11, IDH2, NRAS, RB1, STK11

Column: pone.0183949.s003.docx-0-APC
Caption: of blood collected for cfDNA extraction and sequencing on a 54-gene next-generation sequencing panel (**S1 Table**)  54-gene NGS panel.(DOCX)  Click here for additional data file
Genes (8): CSF1R, FBXW7, GNAQ, JAK2, MLH1, PDGFRA, RET, TERT

Column: pone.0183949.s003.docx-0-AR
Caption: of blood collected for cfDNA extraction and sequencing on a 54-gene next-generation sequencing panel (**S1 Table**)  54-gene NGS panel.(DOCX)  Click here for additional data file
Genes (7): FGFR1, GNAS, JAK3, MPL, PIK3CA, SMAD4, TP53

Column: pone.0183949.s003.docx-0-ATM
Caption: of blood collected for cfDNA extraction and sequencing on a 54-gene next-generation sequencing panel (**S1 Table**)  54-gene NGS panel.(DOCX)  Click here for additional data file
Genes (7): FGFR2, HNF1A, KDR, MYC, PTPN11, SMARCB1, VHL
